Gene lists read by software from the paper's tables and supplementary files (Rummagene). Names were converted to human gene symbols, whatever the organism studied; row order is not kept.

Genes (21): UNC13D, FAM162A, SLC2A1, NNT, MGLL, AMIGO2, SUN2, EGLN1, GBE1, TPM1, PACS1, PFKL, PGK1, RAI14, SLC2A3, ZNF428, BSG, ABCC3, ANXA4, ESYT2, TRIO
Column: mmc1.pdf-15-P11169
Caption: Supplementary material

Paper: PMC10227191
